Paper: PMC11361766
Gene lists read by software from the paper's tables and supplementary files (Rummagene). Names were converted to human gene symbols, whatever the organism studied; row order is not kept.

Column: NIHMS2016202-supplement-Supplementary_Tables.xlsx-Table_S5_-_qPCR_primers-Table_S6_Sequences_of_qPCR_primers_and_RT_primer_for_antisense_C9
Genes (16): MAP2, GAPDH, SHANK2, CACNA1C, SMARCA1, TUBB3, METTL14, FAM222A, METTL3, SYNDIG1, YTHDC1, HPRT1, FEM1A, DLG4, FGF18, GRIN2A
